Source: Rummagene, which extracts columns of genes from supplementary tables. Genes are given as human symbols even where the study used another organism, and not in the table's order.

Genes (12): APLP2, APP, EIF4G2, FRAS1, GCN1, LDLR, LRP1, LRP2, PCSK9, PRMT5, PTPRF, UBR5
Column: v1.xml-Table_1-Unnamed_0

Paper: PMC5514539
